Source: Rummagene, which extracts columns of genes from supplementary tables. Genes are given as human symbols even where the study used another organism, and not in the table's order.

Genes (10): CD44, HAVCR2, PTPRC, CD4, CD69, TNFRSF9, CD8A, SLC1A5, SELL, LAG3
Column: BLOOD_BLD-2024-027496-mmc1.pdf-0-Marker

Paper: PMC12824695
